Gene lists read by software from the paper's tables and supplementary files (Rummagene). Names were converted to human gene symbols, whatever the organism studied; row order is not kept.

Genes (345): ETS2, IL4I1, HMOX1, IL1B, ARID5B, CDKN1A, PLEC, ZC3HAV1, DBI, SERPINB9, HES4, MAP2K3, FSCN1, PIM3, PLIN2, EIF4EBP1, EHD1, NEDD9, PNP, ATF5, TUBB4B, TIMP1, BNIP3, GADD45G, INSIG1, SDF2L1, H1-2, PFN1, S100A4, CLN6, B3GNT5, FN1, CXCL8, PGK1, NEU4, UBC, BCAT1, TUBA1C, FNIP2, CSTB, PTPRE, PDE4DIP, COXFA4L3, MT1E, CTNNB1, PLEK, IFIT2, LGALS3, MYC, DNAAF1, ACTB, IL1RN, PPIF, PTTG1, CD55, SAT1, BIRC3, ATF4, EREG, CDC42SE1, MT1G, THAP2, NRIP3, TXN, HSP90B1, ACTG1, MAP3K8, CCL4, SLC29A1, NRP2, MIF, LHFPL2, EIF5A, HSP90AB1, VASP, B4GALT1, HSPB1, INHBA, DYNLL1, PPDPF, ELL2, FABP5, BTG1, HSPA6, TNIP3, SAMSN1, CFLAR, SPAG9, RASGRP3, MT-ND5, CD63, CCL2, VEGFA, SOD2, TTYH3, UQCRQ, NAMPT, GLA, LMNA, CXCL2, TUBB, HSPD1, CLTC, ABCA1, PIM1, ZBTB43, ARFGAP3, CD9, LILRB2, UPP1, LIMS1, ENO1, NLRP3, POLR1F, S100A6, TXNRD1, IRF1, BASP1, HMGN2, MATK, MAFF, DNAJA4, UBE2D1, HSP90AA1, COTL1, IFITM3, JPT1, FILIP1L, REL, CREM, CD93, TNFAIP2, RALA, ANXA5, TAF9, PSME2, GEM, SLC11A1, G0S2, ADM, FCER1G, COX6B1, NINJ1, CCL4L2, TXNDC17, DRAM1, ATP2B1, UCP2, KDM6B, ING2, ITGAX, CXCL3, TRAF1, PMAIP1, PDGFB, TGIF1, ALOX5AP, CDC42EP3, EMP1, TNFAIP8, DUSP4, SNAPC1, PLP2, USP12, H2AZ1, ICAM1, H2AZ2, BAG3, MXD1, EMP3, PDIA4, CALM3, TYMP, RILPL2, PHLDA2, AREG, TNFAIP3, STX4, MARCKSL1, SMOX, NFKB1, ZBTB7A, PCLAF, CCL5, TNFRSF11A, GPNMB, FOSL2, SLC43A2, ATP6V1H, FTH1, VMO1, COLEC12, TMSB10, ISG20, STMN1, ITGA5, IFI27, CCL20, AK6, TNFRSF12A, GLRX, PCNA, BCL2A1, OASL, TAGLN2, PMEPA1, CREB5, IL6, CCRL2, TNF, RPS27L, SLC2A3, CCR7, WTAP, IFIT3, CLEC5A, HSPH1, SYAP1, MFSD2A, CXCL1, SH3BGRL3, GAPDH, UBALD2, AHR, SLC20A1, PELI1, RIN2, AZI2, TUBB6, CTSA, RGS16, TNFSF15, SMIM3, PDPN, TUBA1B, GCH1, XBP1, HSPE1, HAMP, NFAT5, RUNX1, ZFAND2A, VIM, CCL3L1, IRAK1, ANXA1, TNIP1, EZR, HAVCR2, NUPR1, LGALS1, OLR1, DDX21, S100A9, SERF2, ATP13A3, MYL6, PLK3, CD44, AP2S1, IL1A, ABL2, CALR, METRNL, CTSL, CRIP1, S100A8, C2, PKM, ATP6V1B2, PLAU, SLC7A5, LDHA, CCL3, SPHK1, LCP2, ACSL1, SQSTM1, CALM1, HMGB2, C5AR1, SRGN, SLC16A3, PAPSS1, IL10, FPR1, GPAT3, CAPG, S100A10, PTGS2, BLVRA, HS3ST1, STX11, FCGR2B, SOCS3, ARID5A, DSE, KPNA2, HK2, PRDX1, PTPN1, PLXND1, CTSZ, RGCC, GADD45A, SPP1, ANKRD28, NDRG1, TREM1, TPI1, RPS4Y1, PID1, LILRA1, NFATC1, TCHH, FGFR1, CKS1B, FCGBP, MMP14, DCPH1, FTL, GBP2, DYNC1H1, CCL7, ANXA2, PHLDA1, TNFRSF4, TGFBI, EIF5, OGFRL1, IGFBP4, HIF1A, EIF4E, PDE4B, SLC38A2, FLT1, MT2A, STXBP2, ISG15, S100A11, MT1X, H4C3, PLAUR, ATF7IP2, PRNP
Column: 12967_2023_4445_MOESM17_ESM.xlsx-Supplementary_Table_7_macrophag-Supplementary_Table_7_Highly_Expressed_Genes_in_Macrophages_Across_Different_Cell_Fates
Caption: fate 1 and State 3 corresponding to Cell fate 2 (Fig. 3G, Additional file **17**)  Additional file 17: Table S7. Highly expressed genes in macrophages across different cell fates

Genes (1490): GMNN, UBE2T, CCDC68, SLC22A5, ARC, FLRT2, LYVE1, HEG1, CTSW, ASB11, CHML, CLEC2D, NCR1, TRIO, MEST, TTLL7, MMP19, CCT2, KNL1, TIFA, GLIS2, SPRY2, CYP1B1, TUBB2B, PCDH9, TCERG1L, KIF14, GLDN, HOPX, KCNG1, ADGRG6, THBS2, CXCL3, TNFSF9, IL1B, INSM1, CD55, GJA5, PBK, PPP1R3C, GJB1, C16orf89, CCL4, FMO1, VCAM1, GAS7, ASPM, ITGAM, DHRS3, SOX10, CUBN, TTC29, ANKRD37, SH3BP4, ANKRD62, AEN, DLGAP5, CEP55, CP, APOBEC3G, NECTIN4, SELENOP, TNIP3, CNTN2, STC1, ABCC4, PTHLH, CD300E, SEMA3A, KDM6B, DEPP1, HEPN1, TNFRSF10D, RPL37, STC2, ANXA2, LCNL1, FCER1G, TROAP, C1QC, CDH19, PTCH1, FDPS, TNNT3, CST7, ARHGAP11A, DNAJC27, SLC2A1, GABRB2, CENPE, PCDH12, CHL1, ANGPTL4, LAIR1, GDF10, TGFBR3, NR0B1, MOXD1, PCNX4, GPRIN3, CLDND1, LEPR, TLE4, GIMAP7, ZNF367, ERO1A, DEK, IL10, OMD, TIMP1, C7, PTGS2, HMOX1, SOX11, B4GALNT4, LZTS1, PMP2, PRIMA1, IGFBP6, ZC3HAV1, C11orf96, CD44, CYP26A1, C2CD4B, NTRK3, NEFL, GCK, APOLD1, PIK3AP1, FAM20A, TMSB10, LILRB4, SOX9, KLK7, AXL, CCND2, IDI1, L1CAM, TCEAL4, BTG2, MCM6, MCM4, ICOS, ZNF331, CXCL13, CD7, LRRN4CL, H4C3, SREK1IP1, NKAIN4, RNASE6, SDC1, GOLT1B, TTYH3, KCMF1, MFAP5, ALOX5AP, IL11, DCLK1, RPL39, LAT2, CYB5A, OASL, MLPH, SPP1, C5orf46, CDCA8, NT5DC3, ZP1, ABCC9, HLA-DRA, PLP2, RNASE1, CEBPA, OSM, RNASET2, SLC12A2, TYMP, GZMM, LY6H, F3, FOSL1, IFIT1, XCL2, PTPRE, CXCL6, SMC2, FBXO2, ZC2HC1C, IGF2BP2, NRP1, CLEC7A, NCAPD2, SLC38A5, AMER2, HEPACAM, NUSAP1, ARG2, TAGLN2, PTGES, GFRA1, CXCL14, ST8SIA4, CCL3, KCNJ9, GPR183, DCSTAMP, MNDA, PLEKHG4B, SLC16A3, A1BG, MAL, FOLR2, TXNRD2, COL4A1, COL2A1, SCRG1, EVI2B, ICAM5, RUNX2, FOXP3, ODAPH, TPX2, APOE, LYZ, SCG5, GJB6, LARP6, HLA-DPB1, BAALC, THAP2, TPTE2, TRIM63, TNFRSF12A, PMEPA1, PDE4D, NR2F1, NIBAN1, IL32, BCAN, SNRPE, CENPK, EPHX1, GNLY, ITGB2, NFASC, GNAO1, ITPRIP, GLIS3, ING2, EMP1, SELPLG, MAF, SGK1, KCNJ10, CRYAB, HLA-DQB1, CNDP1, CCR7, CD68, KCNJ6, TSC22D1, SLC9B2, MAFF, BAG3, PRELP, S100A6, S100A2, GAS2, FADS1, E2F7, MDM2, HES1, CD2, SCX, YPEL2, RGS1, OXTR, TNNT2, MS4A7, MBP, PRR11, HERPUD1, DUSP2, ZSWIM6, FAM43A, CLDN11, ADAP2, ABHD5, TSC22D4, KIF23, YKT6, EZR, FAT3, CRIP1, DCDC1, COLEC12, MMP16, FOXD2, SLC7A1, GTF2B, CCL19, NKX6-2, SLC6A20, ECRG4, FGFR2, KLF10, GIMAP4, FXYD1, NNAT, RALA, COX4I2, RGS10, SLC6A13, SERPINB9, KIR2DL4, TUBB4A, COL8A1, C19orf33, DLL1, SERTAD1, TOP2A, LRRC8B, FMO2, H2BC9, GASK1B, ADM, PSAT1, IL4I1, KCND3, THBS1, RIPK4, NFKBIA, HSPA2, HLA-DQA1, CARNS1, ANKRD33B, TMTC2, CCND1, ARL4C, HCN2, CENPF, BDNF, SCML4, HCST, CXCL8, EGR2, SLC7A14, RASGEF1B, ACAT2, CD24, SFMBT2, TNFSF10, LAMP5, GPC3, ANGPTL7, CHMP1B, FPR1, ABCG2, TYMS, CFD, WNT5A, IL13RA2, CDC6, SLAIN1, NT5DC2, PRDM1, RPL37A, S1PR3, HHIP, TPPP, CD8B, ANGPTL5, PDGFRL, EMP2, CA3, SPARCL1, VSTM2B, SNAPC1, RCN3, APCDD1L, RRAD, A2M, IL2RB, PDGFD, CD109, CTLA4, S100A7, CCR10, PLP1, IQGAP3, PADI2, GMFG, PFKP, ANKS1B, HSPA6, CCDC141, TASL, KLHL4, C9, PAPPA, ADAM28, UPK1B, MLLT11, MAG, CASS4, MT1F, GPRC5A, EFNB2, CARD16, APOBEC3H, TGM2, RPS4Y1, QDPR, H2AZ1, C5, FYB1, SH2D1A, HOXB9, TMTC1, FAM162B, HPR, CRABP2, PLEK, PTGDS, CDKN2A, TGFB1, RFLNB, SLC7A5, KIF18B, KIF11, VCAN, FRZB, SLC4A7, PTTG1, KDM3A, NLN, APLP1, PNRC1, TPM1, VGF, VTN, OLR1, CCR1, F2R, AKAP6, DNAJC6, EGR3, ANKRD28, SFRP1, C1QTNF4, LHX1, ECT2, KCTD12, VAMP8, SOX8, CEBPB, LAMA5, CLSTN2, ASCL2, INSIG1, ADIRF, GZMK, FFAR3, SOX2, TMEM205, CSRP2, C16orf95, SLFN13, RNF144A, TMEM45A, RGS13, CD52, CDCA3, S100P, EDIL3, SYP, GBP1, PIM1, CD5, MSR1, CDC42EP3, MT-ND4L, MYADM, SOCS2, PGK1, CSF1, TXN, APCDD1, AKR1B10, MCM5, CLDN1, PLAT, COL27A1, FBXO32, TMEM176B, PCSK2, ST18, DIAPH3, CD28, ZFAND5, LMO4, NRCAM, MAP3K1, NAMPT, NUAK2, C5AR2, DCDC2, LRRFIP1, PALMD, TNFSF18, SORBS2, ANGPT2, FKBP5, CD3G, ARHGAP18, ETS1, SGTB, SLC47A1, DNER, LIMS1, NEDD9, DSG2, MEOX1, C1QL1, CTHRC1, NECAB1, CENPA, LRIG3, LTC4S, CERCAM, PFKFB3, CD84, COL18A1, ID3, CXCR3, KLRB1, OTUD1, FXYD2, LRATD2, ARHGEF3, HILPDA, SYTL3, PEG10, BMPR1B, SRPX, RUNX3, RGS3, NANOS3, F2RL1, APOBEC3B, LMOD1, SRGN, EIF4EBP1, MYBL2, DKK1, EDN1, CEMIP, ISG15, TACC1, ENTREP1, EGR4, MAGOHB, FKBP4, KLK1, EBI3, DENND2A, RPL36A, DCN, TGIF1, CDCA7, KIF2C, RACGAP1, PAG1, DKK2, SDS, ITGAX, SLCO2B1, NSUN6, MYOT, NXPH4, AURKA, NR4A1, APOC1, BIRC7, PORCN, COL5A2, HLA-DMA, CD74, ECEL1, SNAI2, PHLDB2, CLEC4E, COXFA4L2, IQGAP1, FARP1, PNP, F13A1, CNKSR3, CD93, NUPR1, MYC, HLA-DRB5, TRAT1, PRKAG2, EGLN3, LILRB1, TIMD4, CMTM5, H1-5, SLC2A5, TCHH, KRT86, SIT1, KLK8, OSBPL10, SACK1D, TGFB2, CCDC3, CDC20, BGN, PIEZO2, SCT, MPEG1, TK1, NPTX2, SLC12A8, ENC1, LYPD1, GREM1, DNAJB1, TPST2, SMOC2, EOMES, NPNT, CREM, SLC40A1, HAPLN2, ZWINT, AIF1L, DNAJB4, LIF, DCBLD2, TMEM144, CYTIP, CD53, NRG1, TGFBI, NR4A2, DUSP10, CYB5D1, DPT, VWA1, CYP4B1, GPRC5B, ADAMTS1, S100A4, LOXL1, GATM, SBSPON, HLA-DQA2, PTPRB, LGALS1, KRT18, CAVIN2, CYBB, KPNA2, TANC2, GAPDH, IL10RA, SPTLC3, IGF2BP1, PTP4A1, FPR3, KIF4A, PATJ, INMT, SPOCK1, PTMA, H1-2, INHBA, SESN1, ARL6IP1, PRF1, MYRF, CUL4B, CCBE1, IFITM1, SVIL, FILIP1L, RPS27L, CSTA, IFNG, PLXNA4, BMPER, SCEL, TGFA, PTBP3, PLIN2, IRF1, GFRA2, CSF1R, GEM, PLXNC1, TF, HRK, NDP, SNRPB2, CD96, CAB39L, FCGR3A, KLK6, IFIT2, CTXN3, SLC13A4, POLE3, ITGA2, CHST2, TMEM100, PCOLCE, SYT11, PTGDR, MAD2L1, PLTP, GFAP, PLOD2, SULT1E1, SERPINB1, COL7A1, PLLP, GABRE, FABP7, TAC3, MIDEAS, BHLHE41, OCIAD2, C8orf34, VAV1, TMSB15A, FAP, HLA-B, CHODL, NEFM, PRUNE2, RPL35, PHGDH, HPGD, LCP2, CRTAM, CD177, CLIC6, SPINT2, DNASE1L3, ARHGAP10, BCAT1, CXCL10, UGT8, MB21D2, TNNC1, GPR88, FAM111B, CAV1, GBP2, GDNF, IRS2, CCL5, UHRF1, SYK, LAMC3, CD300A, MALSU1, PCNA, C5AR1, CDKN1A, PDCD1, AMIGO2, ASS1, CXCR4, MARCKS, IGFBP2, C1QA, PPP1R14A, CMTM8, CD83, CCNB2, PROX1, TMEM70, PLAC9, HS3ST3A1, GIMAP8, SLC1A3, CITED2, CXXC5, ID4, BIRC5, GADD45B, TFEC, DHRS2, SOX4, FANCI, PTTG1IP, EN1, HMMR, NPW, TM7SF2, NSD2, KHDRBS3, PTGER4, BNIP3, HLA-DRB1, ATF3, LGALS3, NTRK2, CDK1, PREX1, PLK1, INSIG2, TNFRSF19, CCNL1, SFRP2, LGALSL, AGT, ARRDC3, ISG20, PDLIM1, SPRR2F, RANBP1, MEDAG, NEK8, VMO1, MGP, GADD45G, IER3, ASPN, FLRT3, IFI30, FOSB, CLEC10A, ACY3, CXCL2, RGS17, RAC2, DIRAS3, LSP1, OLIG2, CD48, IFI44L, MT3, KCNMB4, CLIC3, CADM1, DSC3, CA12, SOD2, CX3CR1, SCG2, SULT1A1, NPR3, CCL8, GALNT15, P4HA1, CD69, S100B, HBEGF, ITIH2, BASP1, APBB1IP, PALLD, DTL, RASSF2, KLF3, RAB11FIP4, FAM162A, KCNH1, FN1, RAD51AP1, TTYH1, MZB1, BAMBI, AIF1, TACC3, DACT1, MS4A6A, CITED1, GRIA2, PHLDA2, CFAP95, RGS5, ST6GAL2, GLIPR2, PRTG, RND1, PTX3, EGFL6, DES, IGFBP3, ASCL1, CENPM, CYTL1, NIBAN2, CDKN1C, RORA, CH25H, HLA-DMB, REL, ARL5B, SEC61G, CSF3R, CD70, PTPRC, CLEC3B, PTPRZ1, BCAS1, PIM3, VMP1, LCP1, GBE1, ACTA2, GINS2, GAS2L3, CPA4, SNCA, SQLE, CYB5D2, MIDN, LMNB1, VASH2, SIX1, LHFPL6, PAWR, KLF2, MRS2, ITIH5, CKAP2L, ID2, FXYD4, AREG, TBX3, CBX4, GDF15, SLC13A3, BCL2A1, SLC26A2, EPHA7, HAS1, UBE2S, H1-1, TWIST1, COL5A3, PCK1, PPDPFL, CD8A, RGS2, CCL26, SLC4A4, CLEC9A, GNA15, TLR4, CKS1B, SEMA4A, ARID5B, ALPL, PDGFC, ZNF503, RAPGEF5, MKI67, CACNB4, DYRK2, STMN1, CDK6, NFE2L3, RGS16, FRY, TXNIP, CD14, RBP4, FRMD6, PTN, KIF5C, PXDN, S100A3, ARL4D, UBE2C, PDPN, HJURP, SLC11A1, SINHCAF, CENPW, CALB1, HTRA3, NCOR2, HSD17B2, SLPI, GSTM5, CDCP1, LCK, CCDC71L, NEK2, LBH, KCNMA1, SLC7A2, NCKAP1L, ENO2, MT1E, CNP, LYPLAL1, IL2RG, PLAAT4, OLFML3, CD247, TSPAN5, CALB2, LAPTM5, COL4A2, FCGR2B, NMB, SLC26A7, HSPA1A, CREB5, GJB2, GPM6B, HEY1, GUCY1A2, TRIB1, PRC1, NKG7, CTSS, EFNA1, ANLN, SLC12A1, SMS, TNFAIP3, TREM2, PLXDC1, GLRX, NRN1, LILRB5, TCIM, FOXM1, GAS6, ACTN2, FGL2, TLR7, ISLR, LRRC17, CORO1A, PCDH10, BOC, TRPM6, DDIT4L, TNNT1, ALCAM, PPP1R14B, PHLDA1, IGSF6, IGF2BP3, BARX1, FBLN1, CCK, NR4A3, ADAMTS8, ABI3BP, ADAMTS4, FABP5, SLAMF9, FGF18, PHACTR1, ELAVL3, DUSP4, LY86, ANKRD1, TUBA1A, BMP4, SMC4, DEPDC1B, LOXL2, JUNB, TSPAN8, FAM107A, HMGB3, PLAC1, PLK2, OLFM2, TMEM123, HHATL, MAFB, XCL1, RSL24D1, NTF3, FIBIN, TNFRSF1B, TMEM158, IL1RN, CAMK2N1, LAG3, ABL2, KISS1R, RUNX1, MATN3, BST2, RPS26, SNORC, SH2D2A, TUBA4A, FILIP1, PGM2L1, PCDHGA10, KCNMB1, KIF20B, GNG11, FCGR1A, HAMP, MEX3B, GZMB, CNN1, CCL2, MGST1, STRA6, BEX1, TIPARP, SAMSN1, SPOCK2, HMGA2, KLF4, STEAP4, C1QB, NNMT, TRIM9, SGO1, MX1, CNTNAP4, HIC1, MSANTD3, TIMP3, SET, STMN4, RPS17, VPS13D, ERBIN, TAGAP, CD3E, VSIG4, ADORA3, DHH, PECAM1, KIF20A, MOBP, HMGB2, NRXN3, B3GAT1, DCUN1D3, SCN7A, WNT6, MOG, ADAMTS5, HGF, WEE1, RNASE2, GGT5, NBN, STOM, ELN, PPP1R14C, ENO1, PCLAF, H2AC16, CLIC5, PLEC, S100A1, MARCO, CHEK1, INTS6, CSPG4, C2CD4A, PDK4, E2F1, MTUS1, RND3, MRC1, EPCIP, TUBA1C, GTSE1, ATAD2, CDK18, WFDC2, CXCR6, PCSK6, P2RY13, SPOCK3, MSMO1, BUB1, ENPP1, GPC1, IGSF21, AOAH, SULT1C4, EFHD1, CLTB, FCGR2A, GADD45A, PIF1, BATF, OMG, SUGCT, GCNT1, EPAS1, CKAP4, CCN1, CCL4L2, ACKR3, SLC24A2, ERRFI1, MEX3A, IFI6, NGFR, MMP7, KLF6, NCOA7, ALKAL2, ANGPTL2, MYH9, CADM2, NAV2, C2, TNR, HK2, PLCXD3, TIGIT, ITM2A, DUSP5, SOCS3, CYP3A5, GZMH, LST1, ADAMTS6, MAP3K8, SLIT3, DOK2, ASAP1, CADPS2, NUDT4, CCL3L1, TMEM151A, ITPKC, ADGRG1, ADRA2A, VEGFA, ICAM4, CA2, ARHGEF7, IFITM2, H1-3, RBP1, HCLS1, ITM2C, PTPRR, SNRPF, ID1, AURKB, ATP1B1, PTK7, CDH2, FLNA, C12orf75, CD82, ICAM1, ETFB, ELAVL2, TNFSF14, CD163, GBP3, MT1X, IGF1, CCN2, TUBA1B, TP53I3, H2AC20, CXCL12, IDH2, MME, INHBB, NABP1, TRIB3, GAS1, LPAR6, MX2, GAP43, GLIPR1, NMU, NFATC1, DCAF12L2, HIF1A, KCNE4, TARS1, DNAJA4, VGLL3, CTSL, GNAL, COL1A1, ENAH, GPR34, MYLIP, CLSPN, TES, SLC25A25, CPB1, POU2F2, ELL2, MVD, PLEKHB1, SDC4, ANP32B, CMKLR1, HOXA3, PGF, ANXA3, LDHA, RDH10, EDNRA, CD27, CHI3L1, NUCLEOLIN, PLAC8, FADS2, CYTH4, HLA-DPA1, NELL1, EIF4A3, SMARCC1, PSMA4, HMGCS1, RSPO2, RAB20, TFCP2L1, PFDN4, FSCN1, CXCL5, PLD4, GBP4, KLRD1, TAGLN, PTGFR, SAT1, DMD, CSRNP1, INSR, LTB, IFI27, GPR65, CALCA, MYBL1, MGLL, PHYHIPL, COL9A3, RGS18, LY6K, ANKH, DEPDC1, FGF9, NLRP3, DEFB1, BMP2, ERMN, NFKBID, PTPN22, PLPP2, ITGA3, NCAPG, RETREG1, JPT1, FFAR2, KISS1, CDH11, TMOD1, NFKBIZ, SFRP4, IGFBP4, MFGE8, GPX3, NUF2, HPGDS, FTH1, ADRB2, MCAM, PKM, IL6, B3GNT5, MT1A, CTSC, MT1M, RAB11FIP1, CRABP1, SPOCD1, TRPM1, FHL2, FJX1, RSPO3, CCNA2, SERINC5, DPYSL3, PDK1, PCDH17, C3AR1, SERPINE1, PTAFR, C1R, TYROBP, RNF217, RHOH, CA9, SERPINA1, ADPRHL1, HDAC2, CNTNAP2, STAB1, STXBP6, EIF1AY, SLC25A44, RSAD2, SSTR2, CD3D, CTNNAL1, CKS2, VSX1, MIMS1, KLRC2, TTK, RPS21, WNT2, NCF1, FGF7, IGFBP5, CKB, TUBB2A, HELLS, NFIL3, CDKN3, CR1, IFIT3, NOG, SERTAD2, PMAIP1, SIGLEC1, HAVCR2, UBR1, HSPA1B, MS4A4A, MCM7, UPP1, AKAP12, PLAU, THBD, IQGAP2, PTPN14, ORC6, ZNF230, DDX3Y, LDLR, RRM2, ITGA8, CLEC2B, CKAP2, FCGBP, SLA, WFDC3, ARHGAP20, TNFRSF11B, GZMA, CCNB1, CPE, SMOC1, C3, GPR37, HES6, UGCG, PFKFB4, OLIG1, PRR15, IL20, NES, COL5A1, ABCB1, ACP7, RFLNA, PRSS23, DIRAS2, TFAP2C, POU6F2, ALDH1A3, SHISA9
Column: 12967_2023_4445_MOESM14_ESM.xlsx-Supplementary_Table_4_GSE_modu-Supplementary_Table_3_Gene_Lists_for_WGCNA_Modules_in_Neoplastic_Cells_from_Public_Dataset_GSE183655
Caption: processes such as ‘‘mitotic nuclear division’’ (adjusted P = 1.55E-50, Hypergeometric Test, Additional file **14**)  Additional file 14: Table S4. Gene lists for WGCNA Modules in neoplastic cells from public dataset gse183655

Genes (1772): CENPK, TASL, G0S2, NFIL3, ALKAL2, RHPN1, EPHA7, ZNF503, ARID5B, IL33R, ACTA2, ADAMTS4, RPL8, SLC16A5, SMOC1, PRMT9, JMJD1C, CTSW, ANKRD37, SLC7A14, SGO1, CRIP3, SNORC, RGS3, EIF1AY, GFRA1, SPRY2, APOC2, FBLN5, NEK9, SYP, FABP5, LAPTM5, TNFAIP6, CLEC2D, AGR2, TUBA1C, FXYD1, SOST, MNDA, COL12A1, AQP1, ACKR3, H3C8, MPEG1, CDC45, ITIH2, KRT18, CKAP2L, OSGIN1, MYLK, ARL4D, HSPA1B, SLC16A3, RAMP1, CXCR3, PIGR, BAMBI, H2AC6, DSEL, GINS2, LEPR, ROR2, PCDH17, ATP10D, HTRA3, LILRB4, ESM1, CFAP119, GJA4, COX7A1, SPINK5, FAM43A, COL8A1, BHLHE40, LCP1, GUCY1A1, ARL5B, FCER1A, GZMK, SFRP2, IL32, NR4A3, HLA-B, SOX17, MFSD2A, CLEC10A, OPTC, BCL11A, PHACTR1, OAF, C1QA, CLEC14A, DNASE1L3, EZH2, CORO1A, GCLM, SPRY1, LMO4, SPNS2, ING2, SAMHD1, SASH1, ARC, REM1, EVI2A, NCKAP1L, GALR1, GNGT1, XCL2, RWDD4, KIFC1, CADM3, CDC20, IFITM1, HMCN1, CXADR, TPBG, TP53I11, SAPCD2, EVI2B, FLT1, EDNRB, CALM1, PHLDB2, SEMA3C, KRT86, GASK1A, DLGAP5, CCN3, HEY1, BAZ1A, CRYM, SIGLEC15, ASPM, GALNT6, CENPE, SYNDIG1L, GCNT4, HTR2A, LRP2, BUB1B, MYOC, THEMIS2, FN1, GAL, SHISA2, TUBB, ATP1A3, PSME4, RUMY2, MATK, CA12, F3, PHF19, SLCO2A1, CCK, CXCL8, PARPBP, MMP19, PRSS23, LGALS2, HLA-C, RHOH, LIPI, PSRC1, HMGA1, TUBB4B, SELENOV, ELN, DUSP4, MIA, MT-ND2, NKAIN2, HLA-DQB1, S100A4, HCST, C1QTNF2, TCF4, USH1C, CD247, AK5, LOX, MT1M, TM7SF2, MRAP, NEIL3, MS4A6A, CD163L1, MANF, IL18, RGS16, SYNJ2, KDM6B, LRRN1, CCNA1, DTNA, PTPN22, PTGFR, CKB, KIF18A, ASF1B, TAP1, KCNJ8, PNOC, IL2RG, TUBA1B, CFHR5, OSTC, CITED2, MYBL2, SEMA6D, CDH7, BBC3, ALDH1A2, FAM167B, SPHK1, COL1A2, RYBP, C1QTNF4, NFATC1, CEND1, MT1G, CITED1, PDLIM1, CEP55, LKAAEAR1, NFKBIE, ECSCR, ATP6V1B2, PI3, PLN, BCL3, IL1R1, PCP4L1, ADAM12, SYNPO2, SLC2A3, MXD3, TWIST1, ARL4C, PLTP, S100A9, CKS1B, CES1, CD3G, PIEZO2, PTGDS, TPD52, CDKN1A, OSCAR, CALB1, PIM1, PVALB, TNNT1, CD84, KLF4, ADGRL4, BEX5, MGLL, PGF, CST3, PRG4, IRF7, LMNB1, SULT1C4, DEPP1, MT-CO2, TXN, FBXO32, ZC2HC1C, NOG, TRIM49B, PKMYT1, CAV1, PTGS2, F2R, PCK1, FBLN1, PPP1R14B, FILIP1L, ATP1A2, RPS4Y1, ADAMTS5, ARL6IP1, CXCL2, IFRD1, PROX1, HLA-DOA, ANGPTL4, NPTX1, AOX1, CSRP2, ELF3, HBA1, MBP, TNNT3, HAPLN3, KIF11, EOGT, GABARAPL1, FCER2, TNFAIP8, SAT1, PRAP1, GDF10, COL11A1, PRRX1, CCND1, CENPU, LTBP2, UBD, JAM2, MSX1, OTOR, B2M, HYLS1, ECE1, TRIM59, SLPI, VEPH1, NINJ1, KRT16, BAG3, SLC22A6, COL21A1, DCDC2C, COL2A1, ATP1B1, FOS, TNFRSF17, GBP1, MATN2, NECAB1, TNNI2, TRH, NTRK2, LST1, CDH13, SEL1L2, APOBEC3A, TUBB2B, LBHD2, FLRT2, FMO2, SELP, TGIF1, LYZ, CALB2, KCNMB1, GABRB2, RHOBTB3, FGF1, NEGR1, UPK3B, FAM181B, ADIRF, MDFI, AMD1, RCN3, KIF20A, AKAP12, KIF2C, RPRM, PPDPFL, WARS1, RASAL2, HHIP, HEG1, MAP2K6, GAS1, GAP43, MLIP, GAPT, PAQR5, KCNT1, HSD17B2, SERPINH1, RGS5, MAF, RHOB, H2AX, CASQ2, ENKUR, CLSPN, PEG10, NCOA7, H2BC21, MX2, SLC1A5, IL7R, CDKN2B, IFITM2, RPS27L, A1BG, SOCS2, CD24, TGFB1, GSN, RPS28, TNFSF9, IDI1, SOX9, CST7, CLU, IGF2, HLA-DPB1, CTXN1, LRRC4C, MFAP4, CCR1, TNFAIP3, SPARC, H4C8, LYPD6B, IL20, SLC26A2, ITGB3, APLP1, GGH, LCN2, CXCR4, ARG2, RRM2, HAPLN1, C16orf89, TNNT2, GTSE1, CD8B, RCN1, SIVA1, KLHL21, WTAP, WNT7A, THBS1, TRDN, CERCAM, BGN, FOSB, IL6, EFNB2, KPNA2, CYTIP, GDF15, EGR1, TM4SF18, SPINK1, GGT5, RASL10A, LRRC75A, C3, SHH, TFCP2L1, NT5DC2, PCSK1N, PDE10A, CENPA, SPIB, CCN2, GPR171, DONSON, HSPG2, CTSC, FAT2, GADD45G, NELL1, FRZB, TRHDE, H1-0, FCN1, FRMD6, CENPM, UBE2S, SNAI2, AHR, TNNC1, TXNRD1, IRF4, SLC18A3, CLEC4A, CLDN7, HTRA1, ELL2, CD14, DCUN1D3, GRP, RELB, PAQR8, OTUD4, INHBA, MSR1, DHFR, DLC1, C1S, RUNX3, RERG, KIAA0040, FASLG, PDE4B, FAM107B, CNMD, MFAP5, PITX1, RGS4, ATAD2, E2F1, LY96, INSR, RHOF, UPP1, CCL19, EGFL6, NR2F1, C1QC, LAYN, TUBA1A, RNASE1, KLF9, ARHGAP29, ZFP36L2, CD109, SKAP2, PEG3, IDH2, PCOLCE, SLC1A2, THY1, MMD, ITGB4, PAMR1, PIM3, IFIT2, MYADM, MCUB, ESCO2, ID4, CD53, SGO2, RGMB, NXPH2, EPCIP, DUSP2, FTH1, HMMR, SPC25, TIMP1, IL11RA, TMEM176B, KCNA3, SPX, PLBD1, DAPL1, REG1A, TPTE2, SRPX, FEN1, ALOX15B, HPR, ANGPT2, PTN, CDC20B, PALM2AKAP2, ZBP1, SH2D1B, HAVCR2, IGFBP2, CFH, VAT1L, PPIB, PLA2G7, AEBP1, NPY, BMP3, HILPDA, GNA15, VTN, SFRP4, IFIT3, CYP3A5, PTX3, NRIP3, CRIM1, PIMREG, MSMO1, RAB3C, SMAD7, PNRC1, PSAT1, MALL, SHISAL2B, TNC, BBLN, CCR2, ARHGDIB, KLK7, TPST1, TGFBI, COTL1, RSPO3, NGFR, CENPN, BAALC, CCNE2, APOLD1, SKA1, EFNA2, APOD, ENPP6, ICAM1, LYPD1, NPPC, FDPS, LDHA, ENC1, CCL2, CCL3L1, GJA5, NEURL1B, FOSL1, FBLN2, GIMAP4, SNX10, CCL3, FABP3, FMO3, HERPUD1, SPI1, TIAM1, NR4A2, KIF23, ZNF367, PHLDA3, VCAN, DUSP5, FER1L5, ACTG2, GABRG3, CD3D, ARL4A, UBE2T, CLSTN2, HOPX, DDIT4, GPRC5A, SOX7, SCARA5, PCP4, VEGFA, MSMP, SAPCD1, LHFPL2, RANBP3L, CSF1, KCNK9, SLC38A2, NRP2, MS4A1, NR1D1, CXCL11, TMEM88, SULT1E1, TRPM3, BTG2, CDC25C, DHRS3, COX4I2, UCHL1, TFEC, HIVEP2, AKR1B10, BTG1, MAPK13, ADRB2, FOXC2, ENO2, PDPN, LMO1, CRTAC1, UHRF1, NOVA1, ARF4, PTPRB, DIRAS2, CTXN3, PHLDA2, COL6A3, CTSL, TRIB1, SELE, CBFA2T3, TAGAP, SERTAD4, FAM110D, CCDC85B, CD40, SLC7A11, TGM2, TPM2, PLP1, SCN11A, FAM111A, CCNL1, CRYAB, HLA-DRA, CDK5RAP2, ISG15, DRC9, PTCRA, CDH8, CCL7, GPM6A, MIDN, CACNA1B, INSIG1, CD209, CENPW, MAP1A, LMNA, LDLR, JPT1, GATA3, OGN, COL4A1, CD37, SGMS2, SHISA3, PECAM1, TNFRSF4, FOSL2, TSC22D3, F2RL1, PHLDA1, SERTAD1, PHYHIPL, TRIML2, BASP1, PPP1R1A, SMOC2, CTSK, ADH1B, SERPINE1, PDE4DIP, RAMP3, ACP5, EDN1, IL13RA2, GTSF1, CYP1B1, NFKBIA, CYB5D1, UCP2, CD68, NBL1, ITPRIP, ING1, P3H4, HBA2, ITGBL1, MFAP2, OLFML3, CD79A, TK1, FSTL3, CXCL3, IFI6, CLEC3B, NRN1, AKR1C2, ERO1A, CXCL1, NIBAN1, ACKR1, GDNF, CDC42EP3, PSMB9, TXNIP, FGF19, TRAT1, CD7, ABCB1, CD82, WFDC2, PLAAT4, CTSH, ZFP36L1, NFKBID, CHD1, CCDC3, STC1, SLC2A1, BMP2, GABRA5, COL4A4, PPP1R15B, LAMP5, CIROP, JSRP1, EPPIN, RUFY4, CTSV, GADD45A, CXCL13, BMP4, PSTPIP1, LRRC8C, TAGLN2, CLDN11, EMCN, CSF3, CSRNP1, MMP2, TIPARP, CCDC190, LCNL1, H2BC9, TFRC, MT-ND3, HLA-A, CCL20, TROAP, S1PR1, SGK1, LGALS9, GAS2L3, H2AZ1, CNN2, IGFBP6, CD52, FGL2, HMOX1, TPM1, SLC47A1, PDIA3, LRMDA, CEBPB, HBEGF, C11orf96, CD8A, TCL1A, KLRG2, MT3, ZFP36, FOXM1, RBP4, GRHL1, TCIM, ANXA3, RGS2, FAM180A, SCGN, FNIP2, NLRP3, H1-2, JCHAIN, WNT4, IGFBP7, SRARP, ITGA8, MUSTN1, PLAC9, IL33, SLC24A2, PLAT, ACAN, KCNMA1, LAT2, MUCL1, ZBTB16, SH3RF1, BUB1, FBN1, SERPINA3, DEPDC1, NCAPG, PDLIM5, TNFSF10, PCLAF, VNN1, SMC4, RUNX1, GJB2, TSHZ2, LY6D, C1QL1, BHLHE22, CCN1, SLC5A5, FCRLA, HSPA1A, OLR1, CYP4B1, PHGDH, VGLL4, MMP9, DDIT3, MND1, SLC1A3, SHISA9, CDCA3, RBP1, ANKRD1, DYRK3, MAFF, BTK, NRIP1, ADM, GJB6, SLC7A5, PCNA, KNSTRN, NCAPH, EPOP, DUSP6, CYB5A, TNFRSF21, HES4, CD69, NCF1, JUND, SLC37A2, ALLC, CBX6, TNFSF13B, UGT2A1, TMEM51, POC1A, ERG28, FST, PROCR, RRAD, NMU, CDKN2C, HES6, IGSF21, TRAF4, TENT5B, NSG1, CLIC3, RDH10, PPP1R14A, FZD9, LPL, PCDH11X, ATF3, CIART, NDC80, ETS1, PLK2, H2BC11, NKX3-1, GADD45B, C2CD4A, TTC29, CD74, SLC9B2, CD93, C2, TESC, APOC1, NMB, CCNB2, TMEM205, HOXB5, TMEM45B, CSF2RA, NFKBIZ, KIF18B, NTRK3, S100A1, CTXND1, GPRC5B, CNN1, EFNA1, COL4A2, VSIR, ZC3H12A, C9, VMP1, CDKN3, LRTM3, ACTN2, ITM2A, ALKBH7, ADGRG5, WIPF3, HSPB8, ORC6, ITGA4, PPP1R1B, DIPK2B, SLC24A5, NUF2, CA11, RAB31, MT1E, COL10A1, FAM111B, CFB, HMGCR, LTBP1, PAQR4, TMPO, CSF1R, HMGN2, RNF212, TRIB3, BST2, RPS15, FIBIN, COL13A1, SERF2, CCL5, NMS, VAMP8, SPRR2F, PLEK, NNAT, CREM, CARS1, SAC3D1, C19orf33, TMEM100, RGCC, PNCK, RGS1, SPRR2D, GZMA, COL1A1, RUNX1T1, GZMB, CP, ATF5, VWA1, TPX2, MEST, AURKA, IGFBP5, C11orf87, GZMM, FAM107A, STEAP4, CCL4L2, NFATC2, VCAM1, MT2A, USP53, TMEM141, PMAIP1, CCL26, TSC22D1, FNDC1, SCG5, SAA1, ATP6V0D2, KCNK2, ABCA5, KLF10, TNFRSF9, COL9A3, MT-ND4L, CPA3, SFRP1, HS3ST1, TLL1, GBP4, MCRIP2, TMEM59, PAX9, CIT, AKR1C3, MT-ND4, SERTM1, ZSCAN31, IRF1, IFI30, PDGFRL, MCM3, TMSB15A, HS3ST2, COL14A1, MNS1, MT-ND1, SRGN, ARHGAP11A, LRRN3, SLC16A6, LRRC17, HAS1, NEFL, NPR3, ONECUT1, LPAR3, BCAT1, HOXA5, COXFA4L3, PRR11, KRT7, SCT, TMIGD2, HJURP, DUSP1, TMEM156, CYTH4, EIF5, UQCR11, CD38, FABP4, FTL, RND1, ID1, PLD4, HLA-DMA, PRELP, GJA1, PODXL, MXRA8, HLA-DRB1, RASD1, COL5A2, CHGB, CRABP1, KLF2, ITGB2, FGF9, ERRFI1, AHNAK2, SLAMF7, CKAP2, NFKB1, PLA2G2A, NECTIN4, DNASE2B, EPCAM, CCDC171, ZC3HAV1, CCNB1, HMGB2, CXCL10, SLC13A4, SRBD1, F5, KCNE4, RPL36, ITIH5, CHST1, ID2, PPP1R15A, FGF7, BLMH, SHCBP1, SPOCK2, SDF2L1, SP5, SDC4, COMMD4, MCM7, ANXA1, SGPP2, ARID5A, CNTNAP2, PSD3, OSR1, HELLS, ZFAND5, PPP1R3B, GALNT9, PLAUR, IFI27L2, SCD, TMEM165, SYT1, CENPF, TMEM200C, CFI, LRRFIP1, SGCE, CHMP1B, HSPA6, SCG2, HPGDS, MEDAG, SESN3, BNIP3, PLAC8, NR2F2, MSC, LMCD1, ESAM, MT1A, DDB2, ADGRG6, FOXS1, CBLN2, KCNU1, ERN1, PDLIM3, IL10RA, TYMS, NXPH3, ADAMTS1, GPM6B, ADH1C, ARHGEF15, OMD, ITGA10, GNLY, LAD1, AKR1C1, GATM, CD99, TEDC2, RBP7, DIAPH3, TESPA1, TCF19, LIF, CSTB, POSTN, SRXN1, AIF1, MYC, DIO2, AGTR1, OLFM2, EGLN3, STMN1, TCIRG1, SPON2, CD248, LHFPL6, LCK, IFIT1, EFHD1, HOXD8, STRA6, TNFRSF6B, PPP1R14C, STC2, IGFBP3, REL, SUCNR1, ZWINT, C5AR2, KRT8, SEMA5A, CSF2RB, NELL2, CHRDL2, SLC16A7, IGFL2, FGF12, TREM1, SLC6A2, PKP2, NEUROG2, DNAJC5B, SLC6A1, ABL2, CHP2, NPW, FHL2, CLEC4E, QPCT, TENT5A, IQCK, CHST2, NICOL1, LUM, CREB5, SOCS3, SLAMF1, NTS, SPSB1, S100A11, HOXC9, PRKAG2, SOX4, TYROBP, SLCO2B1, SEMA4A, CDCA7, CCL8, NTM, SLC6A20, PARM1, CLEC11A, LILRA4, HEPACAM2, YPEL2, NRXN3, RAD51, RASGRP3, TOP2A, HLA-DQA2, PRC1, SPTSSA, ARPC1B, IFI44L, SHC4, DTYMK, CD83, KLF6, SRSF7, CXCL12, NID2, CHCHD10, PRKCB, TFPI2, C1QTNF1, DPP4, COLGALT2, SSTR2, KRT4, CSTA, DOK2, PTGER4, TSPAN7, SLC3A2, BCL11B, TMEM59L, TM4SF1, GLUL, NPR1, HECW1, SNCG, APLNR, CRISPLD2, NUPR1, SLC39A14, CHI3L1, DSP, MMRN2, RRP12, SACK1D, CTSS, PLK3, SPRR2A, MAP3K8, DKK2, SLBP, CYB5D2, CHODL, PTPRC, RASGEF1B, CHL1, ECRG4, C1R, TUBB6, TNFRSF11B, TYMP, A2M, C5, HSD11B1, THAP2, NKG7, RASSF2, CLCF1, TTK, SCUBE3, PRDM1, VAMP5, UGT3A2, CD70, GPX3, TM4SF19, DLX5, KLK8, LRRC26, THBD, CEP152, ASPN, SULT1B1, TUBB2A, MIDEAS, CLIC5, NAMPT, VASP, PIM2, PI16, CDK1, LY9, GATA2, F13A1, HAMP, SLC25A25, PNMA6A, SERPINE2, GBP2, MEOX1, PENK, COL3A1, MGP, CD48, GSTA4, CD3E, CH25H, CXCL14, ALDH1A3, PTHLH, WDR76, TIE1, RNF152, GMFG, ACTC1, C1QB, LIPG, CKS2, TLR8, HAS2, TMED3, SAMD4A, SBSPON, GPSM3, OIP5, FJX1, EEF2, CHI3L2, SELENOP, FREM2, DAND5, KANK3, HRC, TP53INP2, GZMH, LAMC2, CLDN5, NEK2, ZNF683, KISS1R, PTPRN, DPEP1, CA9, TMEM108, DNAJB1, ABLIM1, COL9A1, ANPEP, DEFB1, RELN, HLA-DQA1, SVIL, H2BC15, AURKB, CIDEA, MED30, CDCA5, CXCL6, WFIKKN2, CDKN2A, HES1, OASL, CEBPD, VPREB3, GSTA1, GCH1, MUC4, BIRC5, LAMB3, GPR183, SLC14A1, FCER1G, SOD2, FGF18, PAPPA, RSPO4, AADAC, LAT, NUSAP1, ADAMDEC1, SNRPA1, TAC3, CCDC80, CDCA4, KIF14, TACC3, RRM1, NRP1, FKBP11, PLCXD3, IRF8, FADS1, CBR3, CD28, POU2F2, ANP32E, RNASE6, MAD2L1, DCN, CDH10, P2RY10, MX1, NKAPL, SERPINB10, CD177, CCNA2, KYNU, KLRC1, ID3, KIF4A, HRH2, IFITM3, AMN, TCEAL2, BHLHE41, SLC12A1, KNL1, PERP, CD2, FBLN7, RFLNA, RARRES1, H2BC5, SLC29A1, MDK, FFAR4, MT1X, HMGCS1, EGR4, KCTD12, COL6A1, RACGAP1, UGDH, FGF17, ANGPTL7, CD55, TUBB3, STK17A, ANLN, NNMT, STIMATE, PPP1R3C, TIFA, RGS10, CLEC2A, TIMP3, B4GALT1, CTNNB1, GABRQ, BCL2A1, DPT, ABI3BP, SPOCK1, PPM1N, SERINC5, LYPD3, PLK1, GPR65, LRRC32, ZNF331, HP, MAFB, ISLR, NRDE2, PXDC1, CYP26A1, KLHDC8A, LGALS3, CDT1, MYCT1, DHRS2, CELF4, SKA3, LHX6, EPAS1, RSPO2, S100A8, GEM, AGT, TAGLN, CD27, ARRDC3, CYTL1, INHBE, COL18A1, TCN2, FGFR1, ANXA5, FAM241A, DNAAF1, RARRES2, RIPK2, CCL4, CCL14, KLRC2, XCL1, LY6H, SERPINF1, NREP, GLRX, RFLNB, HSPA5, LIME1, CA4, HLA-E, PSIP1, SLC6A13, DLL1, LSP1, GOLM1, GIPR, CPE, PTTG1, DDX21, TNFRSF12A, CEMIP, CCDC34, MFGE8, GPR18, KRT17, MAL2, HSD17B1, LTB, KIF20B, HLA-DRB5, RAD51AP1, CD44, FEM1C, GNG11, MZB1, IFI27, SLC26A7, CDC6, CAVIN2, SFN, TFPI, H4C3, KLRB1, G6PD, SQLE, S100B, CA3, VSIG4, EDN3, NGF, TTYH1, FYB1, H4C5, HEPH, COXFA4L2, ECT2, CXCL5, CTHRC1, UPK1B, NCOR2, PDIA4, UNC5B, ALOX5AP, PBK, MGST1, MATN4, VWF, DTL, MMP17, MOK, OTUD1, DMD, APCDD1, FOLH1, APLN, EGR2, TMEM176A, C16orf54, PDE4C, ICOS, PDGFD, HLA-DPA1, IER3, KIRREL2, FADS2, CLDN1, MAP2K3, C2CD4B, CCR7, NBN, CBLN4, RORB, KRT14, CLVS2, CFHR1, BARD1, IL11, TSPAN5, IER2, JUNB, ANK2, CTXN2, IGF1, TCHH, MAP1B, CPA4, JUN, LRRTM1, GLIPR1, TMEM233, GPNMB, ATP5F1D, ACAT2, SLC39A7, CD34, CLEC7A, IER5, GPR15, IL1B, SORD, AREG, S100P, GPR34, SPP1, NIBAN3, RSAD2, BCL6B, RND3, BEX1, DERL3, ECM1, SMYD4, RAC2, RBBP6, DUT, MKI67, FABP7, MYEOV, ECEL1, COL15A1, NXPH4, EMP1, NEURL3, ISG20, FRMD1, PPP1R2C, TPPP3, EGR3, IQGAP3, S100A3, HLA-G, FXYD5, HMGB3, INMT, HLA-DMB, CRIP1, GMNN, TLE1, PNP, PIF1, TSC22D2, MUC19, CRABP2, CDCA8, MATN3, RIPPLY1, MT-ATP6, CA2, IFI16, TNFAIP2, MELK, PRAC2, UBE2C, STXBP6, TCEAL7, ABCG2, IL17B, AQP4, SPC24, RERGL, SOCS1, BIRC3, ENG, SOX11, NPM2, SULF1, NR4A1, THBS2
Column: 12967_2023_4445_MOESM12_ESM.xlsx-Supplementary_Table_2_Module_g-Supplementary_Table_2_Gene_List_of_WGCNA_Modules_in_Neoplastic_Cells
Caption: we performed WGCNA to identify their 13 gene co-expression modules (Fig. 3B, Additional file **12**)  Additional file 12: Table S2. Gene list of WGCNA modules in neoplastic cells

Paper: PMC10599053
